Paper: PMC12888748 (part 2 of 2)
Gene lists read by software from the paper's tables and supplementary files (Rummagene). Names were converted to human gene symbols, whatever the organism studied; row order is not kept.

Column: 12967_2025_7667_MOESM2_ESM.xlsx-Table_S19-Unnamed_164
Genes (8): F2 F2RL1 FOXP3 IKBKB IL10 IL12RB1 MSH2 RAB29

Column: 12967_2025_7667_MOESM2_ESM.xlsx-Table_S19-Unnamed_165
Genes (8): F3 FBXL2 FPR1 IKBKG IL12A IL13 MSH6 RBCK1

Column: 12967_2025_7667_MOESM2_ESM.xlsx-Table_S19-Unnamed_166
Genes (8): FAS FCER1G FPR2 IL12B IL15 INPP5D MZB1 RC3H1

Column: 12967_2025_7667_MOESM2_ESM.xlsx-Table_S19-Unnamed_167
Genes (8): FASLG FCGR2B FPR3 IL12RB1 IL18 IRAK1 NBN RC3H2

Column: 12967_2025_7667_MOESM2_ESM.xlsx-Table_S19-Unnamed_168
Genes (8): FCER1A FCHO1 FYB1 IL13 IL1A IRAK2 NCKAP1L RELA

Column: 12967_2025_7667_MOESM2_ESM.xlsx-Table_S19-Unnamed_169
Genes (8): FCER1G FCMR FYB2 IL13RA2 IL1B IRAK4 NDFIP1 RFTN1

Column: 12967_2025_7667_MOESM2_ESM.xlsx-Table_S19-Unnamed_170
Genes (8): FCER2 FCN1 FYN IL17A IL2 IRF3 NFAM1 RIPK2

Column: 12967_2025_7667_MOESM2_ESM.xlsx-Table_S19-Unnamed_171
Genes (8): FCGR1A FCN2 GATA3 IL17F IL20RB ITGAM NFATC2 RNF31

Column: 12967_2025_7667_MOESM2_ESM.xlsx-Table_S19-Unnamed_172
Genes (7): FCN3 GBP1 IL18 IL21 ITK NFKBIZ RPS3

Column: 12967_2025_7667_MOESM2_ESM.xlsx-Table_S19-Unnamed_173
Genes (8): FCGR2A FCRL3 GBP2 IL18R1 IL23A KCNN4 NHEJ1 SH2B2

Column: 12967_2025_7667_MOESM2_ESM.xlsx-Table_S19-Unnamed_174
Genes (8): FCGR2B FFAR2 GBP5 IL18RAP IL23R KHDRBS1 NKX2-3 SH2D1A

Column: 12967_2025_7667_MOESM2_ESM.xlsx-Table_S19-Unnamed_175
Genes (8): FCGR2C FGR GCSAM IL1B IL27 KIR2DL1 NOD2 SHB

Column: 12967_2025_7667_MOESM2_ESM.xlsx-Table_S19-Unnamed_176
Genes (8): FCGR3A FLOT1 GCSAML IL1R1 IL2RA KIR2DS2 NOTCH2 SKAP1

Column: 12967_2025_7667_MOESM2_ESM.xlsx-Table_S19-Unnamed_177
Genes (8): FCGR3B FLOT2 GDI1 IL2 IL33 KIT NSD2 SLA2

Column: 12967_2025_7667_MOESM2_ESM.xlsx-Table_S19-Unnamed_178
Genes (8): FCGRT FOSL1 GFI1 IL20RB IL34 KLHL6 NTRK1 SLC39A10

Column: 12967_2025_7667_MOESM2_ESM.xlsx-Table_S19-Unnamed_179
Genes (8): FCN1 FOSL2 GP6 IL21 IL4 KLRC1 ONECUT1 SLC39A6

Column: 12967_2025_7667_MOESM2_ESM.xlsx-Table_S19-Unnamed_180
Genes (8): FCN2 FOXP1 GPATCH3 IL23A IL4I1 KLRC2 PARP3 SOS1

Column: 12967_2025_7667_MOESM2_ESM.xlsx-Table_S19-Unnamed_181
Genes (8): FCN3 FOXP3 GPLD1 IL23R IL5 KLRC3 PAWR SPG21

Column: 12967_2025_7667_MOESM2_ESM.xlsx-Table_S19-Unnamed_182
Genes (8): FCRL2 FPR1 GPR108 IL27 IL5RA KLRC4 PAX5 SPPL3

Column: 12967_2025_7667_MOESM2_ESM.xlsx-Table_S19-Unnamed_183
Genes (8): FCRL3 FPR2 GPR32 IL27RA IL6 KLRC4-KLRK1 PAXIP1 STAP1

Column: 12967_2025_7667_MOESM2_ESM.xlsx-Table_S19-Unnamed_184
Genes (7): FCRL4 FPR3 IL33 IL6ST KLRD1 PCID2 STK11

Column: 12967_2025_7667_MOESM2_ESM.xlsx-Table_S19-Unnamed_185
Genes (8): FCRL5 FYB1 GPR33 IL4 IL7 KLRK1 PELI1 STOML2

Column: 12967_2025_7667_MOESM2_ESM.xlsx-Table_S19-Unnamed_186
Genes (8): FCRL6 FYB2 GPS2 IL4I1 IL7R LAPTM5 PHB1 SYK

Column: 12967_2025_7667_MOESM2_ESM.xlsx-Table_S19-Unnamed_187
Genes (8): FCRLA FYN GRAMD4 IL4R IL9 LAT PHB2 TEC

Column: 12967_2025_7667_MOESM2_ESM.xlsx-Table_S19-Unnamed_188
Genes (8): FCRLB GATA3 GRB2 IL5 IMPDH2 LAT2 PHF14 TESPA1

Column: 12967_2025_7667_MOESM2_ESM.xlsx-Table_S19-Unnamed_189
Genes (8): FGA GBP1 HAVCR2 IL6 INPP5D LAX1 PIK3CD THEMIS

Column: 12967_2025_7667_MOESM2_ESM.xlsx-Table_S19-Unnamed_190
Genes (8): FGB GBP2 HCFC2 IL7R IRF1 LBP PIK3R1 THEMIS2

Column: 12967_2025_7667_MOESM2_ESM.xlsx-Table_S19-Unnamed_191
Genes (8): FGF8 GBP5 HCK INAVA IRS2 LCK PIK3R2 THY1

Column: 12967_2025_7667_MOESM2_ESM.xlsx-Table_S19-Unnamed_192
Genes (8): FGG GCSAM HHLA2 INS ITCH LCP2 PIK3R3 TMIGD2

Column: 12967_2025_7667_MOESM2_ESM.xlsx-Table_S19-Unnamed_193
Genes (8): FLOT1 GCSAML HLA-A IRAK3 JAK2 LGALS3 PKN1 TNFRSF21

Column: 12967_2025_7667_MOESM2_ESM.xlsx-Table_S19-Unnamed_194
Genes (8): FOLR1 GDI1 HLA-DPB1 IRF4 JUNB LGALS9 NCOR2 PLCG2

Column: 12967_2025_7667_MOESM2_ESM.xlsx-Table_S19-Unnamed_195
Genes (8): FOLR2 GFI1 HLA-DQB1 IRF5 KIT LILRA2 PLCL2 TRAF6

Column: 12967_2025_7667_MOESM2_ESM.xlsx-Table_S19-Unnamed_196
Genes (8): FOLR3 GPATCH3 HLA-DRB1 ITGAM KITLG LILRA4 PMS2 TRAT1

Column: 12967_2025_7667_MOESM2_ESM.xlsx-Table_S19-Unnamed_197
Genes (7): GFRA1 GPLD1 HLA-DRB3 ITGB2 LEF1 LILRB1 POU2AF1

Column: 12967_2025_7667_MOESM2_ESM.xlsx-Table_S19-Unnamed_198
Genes (7): GFRA2 GPR108 HLA-G JAK3 LEP LILRB2 PPP2R3C

Column: 12967_2025_7667_MOESM2_ESM.xlsx-Table_S19-Unnamed_199
Genes (7): GFRA3 GPR32 HMGB1 JUNB LGALS3 LILRB4 PRKCB

Column: 12967_2025_7667_MOESM2_ESM.xlsx-Table_S19-Unnamed_200
Genes (6): GFRA4 HRAS KIR2DL4 LGALS9 LIME1 PRKCD

Column: 12967_2025_7667_MOESM2_ESM.xlsx-Table_S19-Unnamed_201
Genes (7): GFRAL GPR33 HSPA1A KIT LGALS9B LIMK1 PRKDC

Column: 12967_2025_7667_MOESM2_ESM.xlsx-Table_S19-Unnamed_202
Genes (8): GHR GPS2 HSPA1B KLK3 LGALS9C LIPA PRLR TXK

Column: 12967_2025_7667_MOESM2_ESM.xlsx-Table_S19-Unnamed_203
Genes (8): GLRA1 GRAMD4 HSPA8 KLK5 LILRB1 LPXN PTK2B UBASH3A

Column: 12967_2025_7667_MOESM2_ESM.xlsx-Table_S19-Unnamed_204
Genes (8): GP1BA GRB2 HSPD1 KLK7 LILRB2 LTF PTPN2 UBE2N

Column: 12967_2025_7667_MOESM2_ESM.xlsx-Table_S19-Unnamed_205
Genes (8): GP2 HAVCR2 ICOSLG KLRB1 LILRB4 LY96 PTPN6 UBR2

Column: 12967_2025_7667_MOESM2_ESM.xlsx-Table_S19-Unnamed_206
Genes (8): GPC4 HCFC2 IFI35 KLRC1 LIPA LYN PTPRC VAV3

Column: 12967_2025_7667_MOESM2_ESM.xlsx-Table_S19-Unnamed_207
Genes (8): GPIHBP1 HCK IFIH1 KLRC2 LMBR1L MALT1 PTPRJ VTCN1

Column: 12967_2025_7667_MOESM2_ESM.xlsx-Table_S19-Unnamed_208
Genes (7): GRIA2 HEXIM1 KLRC3 LMO1 MAP2K4 RABL3 WNK1

Column: 12967_2025_7667_MOESM2_ESM.xlsx-Table_S19-Unnamed_209
Genes (7): GSR HHLA2 KLRC4 LRRC32 MAP2K7 RAG1 ZAP70

Column: 12967_2025_7667_MOESM2_ESM.xlsx-Table_S19-Unnamed_210
Genes (7): HEG1 HLA-A KLRC4-KLRK1 LST1 MAP3K1 RAG2 ZC3H12A

Column: 12967_2025_7667_MOESM2_ESM.xlsx-Table_S19-Unnamed_211
Genes (6): HFE HLA-DPB1 KLRD1 LYN MAP3K7 RASGRP1

Column: 12967_2025_7667_MOESM2_ESM.xlsx-Table_S19-Unnamed_212
Genes (6): HHLA2 HLA-DQB1 KLRK1 MAD1L1 MAPK1 RBPJ

Column: 12967_2025_7667_MOESM2_ESM.xlsx-Table_S19-Unnamed_213
Genes (6): HLA-A HLA-DRB1 KMT5B MALT1 MAPK10 RC3H1

Column: 12967_2025_7667_MOESM2_ESM.xlsx-Table_S19-Unnamed_214
Genes (6): HLA-B HLA-DRB3 KMT5C MAPK1 MAPK8 RIF1

Column: 12967_2025_7667_MOESM2_ESM.xlsx-Table_S19-Unnamed_215
Genes (6): HLA-C HMGB1 LACC1 MAPK3 MAPK9 RNF168

Column: 12967_2025_7667_MOESM2_ESM.xlsx-Table_S19-Unnamed_216
Genes (6): HLA-DRB1 HMSD LAG3 MAPK8IP1 MBL2 RNF8

Column: 12967_2025_7667_MOESM2_ESM.xlsx-Table_S19-Unnamed_217
Genes (6): HLA-E HRAS LAMP1 MARCHF7 MEF2C SAMSN1

Column: 12967_2025_7667_MOESM2_ESM.xlsx-Table_S19-Unnamed_218
Genes (6): HLA-F HSP90AA1 LAPTM5 MEF2C MFHAS1 SANBR

Column: 12967_2025_7667_MOESM2_ESM.xlsx-Table_S19-Unnamed_219
Genes (6): HLA-G HSPA1A LBP MICB MIF SASH3

Column: 12967_2025_7667_MOESM2_ESM.xlsx-Table_S19-Unnamed_220
Genes (5): HFE HSPA1B IGL LEP SFRP1

Column: 12967_2025_7667_MOESM2_ESM.xlsx-Table_S19-Unnamed_222
Genes (5): HSPD1 ICAM1 IGSF1 LGALS9 SHB

Column: 12967_2025_7667_MOESM2_ESM.xlsx-Table_S19-Unnamed_224
Genes (5): IDE IFI16 IKBKG LILRB4 SHLD2

Column: 12967_2025_7667_MOESM2_ESM.xlsx-Table_S19-Unnamed_225
Genes (6): IFI35 IGSF21 IL20RB LITAF MNDA SHLD3

Column: 12967_2025_7667_MOESM2_ESM.xlsx-Table_S19-Unnamed_226
Genes (6): IFIH1 IL11RA INAVA LOXL3 MPL SKAP2

Column: 12967_2025_7667_MOESM2_ESM.xlsx-Table_S19-Unnamed_227
Genes (5): IL12B INPP5D LTA MS4A1 SLAMF8

Column: 12967_2025_7667_MOESM2_ESM.xlsx-Table_S19-Unnamed_228
Genes (5): IL12RB1 IPO5 LYN MSN SLC15A4

Column: 12967_2025_7667_MOESM2_ESM.xlsx-Table_S19-Unnamed_229
Genes (5): IL12RB2 IRAK1 MAD2L2 MYD88 SLC25A5

Column: 12967_2025_7667_MOESM2_ESM.xlsx-Table_S19-Unnamed_230
Genes (6): IL13 IRAK2 MALT1 MNDA MZB1 SLC39A10

Column: 12967_2025_7667_MOESM2_ESM.xlsx-Table_S19-Unnamed_231
Genes (6): IL13RA1 IRAK3 MAP3K7 MOG NCK1 SLC39A7

Column: 12967_2025_7667_MOESM2_ESM.xlsx-Table_S19-Unnamed_232
Genes (6): IL13RA2 IRAK4 MAPKAPK2 MS4A1 NCK2 SP3

Column: 12967_2025_7667_MOESM2_ESM.xlsx-Table_S19-Unnamed_233
Genes (6): IL17A IRF1 MAVS MYD88 NCKAP1L SPI1

Column: 12967_2025_7667_MOESM2_ESM.xlsx-Table_S19-Unnamed_234
Genes (6): IL1R1 IRF3 MBL2 MYO1G NCSTN ST3GAL1

Column: 12967_2025_7667_MOESM2_ESM.xlsx-Table_S19-Unnamed_235
Genes (6): IL33R IRF4 MICA NAGLU NDFIP1 STAT5B

Column: 12967_2025_7667_MOESM2_ESM.xlsx-Table_S19-Unnamed_236
Genes (6): IL21R IRF7 MICB NCKAP1L NDP STAT6

Column: 12967_2025_7667_MOESM2_ESM.xlsx-Table_S19-Unnamed_237
Genes (6): IL23R IRGM MIF NCR3 NF1 SUPT6H

Column: 12967_2025_7667_MOESM2_ESM.xlsx-Table_S19-Unnamed_238
Genes (5): IL27RA ITCH NECTIN2 NFATC2 SWAP70

Column: 12967_2025_7667_MOESM2_ESM.xlsx-Table_S19-Unnamed_239
Genes (6): IGL IL2RA ITGAM NFAM1 NFKBIZ SYK

Column: 12967_2025_7667_MOESM2_ESM.xlsx-Table_S19-Unnamed_240
Genes (5): IL2RB ITK NFATC2 NMB SYVN1

Column: 12967_2025_7667_MOESM2_ESM.xlsx-Table_S19-Unnamed_241
Genes (6): IKBKB IL2RG KCNJ8 NFKB1 NMBR TBC1D10C

Column: 12967_2025_7667_MOESM2_ESM.xlsx-Table_S19-Unnamed_242
Genes (7): IKBKG IL31RA KCNN4 MLH1 NFKBIA NPR3 TBX21

Column: 12967_2025_7667_MOESM2_ESM.xlsx-Table_S19-Unnamed_243
Genes (7): IL1B IL3RA KHDRBS1 MR1 NFKBID OCSTAMP TCF3

Column: 12967_2025_7667_MOESM2_ESM.xlsx-Table_S19-Unnamed_244
Genes (7): IL4R INAVA KIR2DL1 MSH2 NFKBIZ P2RX7 TCIRG1

Column: 12967_2025_7667_MOESM2_ESM.xlsx-Table_S19-Unnamed_245
Genes (7): IL5RA INPP5D KIR2DL2 MYD88 NINJ1 PAWR TFRC

Column: 12967_2025_7667_MOESM2_ESM.xlsx-Table_S19-Unnamed_246
Genes (7): IL6R IPO5 KIR2DL3 MYO18A NMI PDCD1LG2 TGFB1

Column: 12967_2025_7667_MOESM2_ESM.xlsx-Table_S19-Unnamed_247
Genes (7): IL6ST IRAK1 KIR2DL4 MZB1 NOD2 PDE5A THEMIS2

Column: 12967_2025_7667_MOESM2_ESM.xlsx-Table_S19-Unnamed_248
Genes (7): IL7R IRAK2 KIR2DL5A NCF1 NR1D1 PELI1 TICAM1

Column: 12967_2025_7667_MOESM2_ESM.xlsx-Table_S19-Unnamed_249
Genes (7): IL9R IRAK3 KIR2DL5B NCKAP1L NR1H3 PIK3CG TIRAP

Column: 12967_2025_7667_MOESM2_ESM.xlsx-Table_S19-Unnamed_250
Genes (7): INSR IRAK4 KIR2DS1 NCR1 NR4A3 PKN1 TLR4

Column: 12967_2025_7667_MOESM2_ESM.xlsx-Table_S19-Unnamed_251
Genes (7): IRF1 ITGA1 KIR2DS2 NCR3 OAS1 PLA2G2A TLR9

Column: 12967_2025_7667_MOESM2_ESM.xlsx-Table_S19-Unnamed_252
Genes (7): IRF3 ITGA10 KIR2DS3 NDFIP1 PAK1 PLA2G2D TNFAIP3

Column: 12967_2025_7667_MOESM2_ESM.xlsx-Table_S19-Unnamed_253
Genes (7): IRF4 ITGA11 KIR2DS4 NECTIN2 PAK2 PLA2G2E TNFRSF13B

Column: 12967_2025_7667_MOESM2_ESM.xlsx-Table_S19-Unnamed_254
Genes (7): IRF7 ITGA2 KIR2DS5 NFKBID PAK3 PLA2G2F TNFRSF13C

Column: 12967_2025_7667_MOESM2_ESM.xlsx-Table_S19-Unnamed_255
Genes (7): IRGM ITGA2B KIR3DL1 NFKBIZ PAWR PLA2G5 TNFRSF21

Column: 12967_2025_7667_MOESM2_ESM.xlsx-Table_S19-Unnamed_256
Genes (7): ITCH ITGA3 KIR3DL2 NLRP3 PDE4B PLCL2 TNFRSF4

Column: 12967_2025_7667_MOESM2_ESM.xlsx-Table_S19-Unnamed_257
Genes (7): ITGA4 ITGAM KIR3DL3 NLRX1 PDE4D PNP TNFSF13

Column: 12967_2025_7667_MOESM2_ESM.xlsx-Table_S19-Unnamed_258
Genes (7): ITGA5 ITK KIR3DS1 NOD1 PELI1 PPP3CA TNFSF13B

Column: 12967_2025_7667_MOESM2_ESM.xlsx-Table_S19-Unnamed_259
Genes (6): ITGA6 KCNJ8 NOD2 PHPT1 PPP3CB TNFSF4

Column: 12967_2025_7667_MOESM2_ESM.xlsx-Table_S19-Unnamed_260
Genes (7): ITGA7 KCNN4 KIT NOS2 PIGR PRDX2 TNIP2

Column: 12967_2025_7667_MOESM2_ESM.xlsx-Table_S19-Unnamed_261
Genes (7): ITGA8 KHDRBS1 KLHL6 NR4A3 PIK3AP1 PRKAR1A TOP2B

Column: 12967_2025_7667_MOESM2_ESM.xlsx-Table_S19-Unnamed_262
Genes (7): ITGA9 KIR2DS2 KLRC1 NSD2 PIK3CA PRKCD TP53

Column: 12967_2025_7667_MOESM2_ESM.xlsx-Table_S19-Unnamed_263
Genes (7): ITGAD KLHL6 KLRC2 OPA1 PIK3CD PRKCQ TP53BP1

Column: 12967_2025_7667_MOESM2_ESM.xlsx-Table_S19-Unnamed_264
Genes (7): ITGAE KLRC1 KLRC3 P2RX7 PIK3R1 PRLR TPD52

Column: 12967_2025_7667_MOESM2_ESM.xlsx-Table_S19-Unnamed_265
Genes (7): ITGAL KLRC2 KLRC4 PANX1 PJA2 PRNP TRAF3IP2

Column: 12967_2025_7667_MOESM2_ESM.xlsx-Table_S19-Unnamed_266
Genes (7): ITGAM KLRC3 KLRC4-KLRK1 PARP3 PLA2G6 PSMB10 TXLNA

Column: 12967_2025_7667_MOESM2_ESM.xlsx-Table_S19-Unnamed_267
Genes (7): ITGAV KLRC4 KLRD1 PAXIP1 PLCG1 PTH TYROBP

Column: 12967_2025_7667_MOESM2_ESM.xlsx-Table_S19-Unnamed_268
Genes (7): ITGAX KLRC4-KLRK1 KLRK1 PCK1 PLCG2 PTK2 UNG

Column: 12967_2025_7667_MOESM2_ESM.xlsx-Table_S19-Unnamed_269
Genes (7): ITGB1 KLRD1 LACC1 PDCD1 PLCL2 PTPN22 VAV3

Column: 12967_2025_7667_MOESM2_ESM.xlsx-Table_S19-Unnamed_270
Genes (7): ITGB2 KLRK1 LAIR1 PDPK1 PLD2 PTPN6 VCAM1

Column: 12967_2025_7667_MOESM2_ESM.xlsx-Table_S19-Unnamed_271
Genes (7): ITGB3 KRT1 LAIR2 PGC PLEKHA1 PTPRC WNT3A

Column: 12967_2025_7667_MOESM2_ESM.xlsx-Table_S19-Unnamed_272
Genes (7): ITGB6 LACC1 LAPTM5 PGLYRP1 PLPP4 PURA XBP1

Column: 12967_2025_7667_MOESM2_ESM.xlsx-Table_S19-Unnamed_273
Genes (7): IZUMO1R LAPTM5 LAT PGLYRP2 PLSCR1 PYCARD YY1

Column: 12967_2025_7667_MOESM2_ESM.xlsx-Table_S19-Unnamed_274
Genes (7): KCNJ3 LAT LAT2 PGLYRP3 PRAM1 RAC2 ZAP70

Column: 12967_2025_7667_MOESM2_ESM.xlsx-Table_S19-Unnamed_275
Genes (7): KDR LAT2 LAX1 PHB1 PRKCB RAG2 ZBTB1

Column: 12967_2025_7667_MOESM2_ESM.xlsx-Table_S19-Unnamed_276
Genes (7): KIT LAX1 LBP PHB2 PRKCD RASAL3 ZBTB7A

Column: 12967_2025_7667_MOESM2_ESM.xlsx-Table_S19-Unnamed_277
Genes (7): KLRC1 LBP LCK PIK3R6 PRKCE RASGRP1 ZFP36L1

Column: 12967_2025_7667_MOESM2_ESM.xlsx-Table_S19-Unnamed_278
Genes (7): KLRC2 LCK LCP2 PKN1 PRKCH RASSF5 ZFP36L2

Column: 12967_2025_7667_MOESM2_ESM.xlsx-Table_S19-Unnamed_279
Genes (6): KLRC3 LCP2 LGALS3 PKP3 PRKCQ RC3H1

Column: 12967_2025_7667_MOESM2_ESM.xlsx-Table_S19-Unnamed_280
Genes (6): KLRC4 LGALS3 LGALS9 PLA2G3 PRKD2 RC3H2

Column: 12967_2025_7667_MOESM2_ESM.xlsx-Table_S19-Unnamed_281
Genes (6): KLRC4-KLRK1 LGALS9 LGR4 PLA2G5 PRNP RIPK2

Column: 12967_2025_7667_MOESM2_ESM.xlsx-Table_S19-Unnamed_282
Genes (6): KLRD1 LGR4 LILRA1 PLCG2 PSEN1 RIPK3

Column: 12967_2025_7667_MOESM2_ESM.xlsx-Table_S19-Unnamed_283
Genes (5): KLRK1 LILRA2 PMS2 PSG9 RPS3

Column: 12967_2025_7667_MOESM2_ESM.xlsx-Table_S19-Unnamed_284
Genes (6): LAG3 LILRA3 LILRA4 PPP3CB PTK2 RPS6

Column: 12967_2025_7667_MOESM2_ESM.xlsx-Table_S19-Unnamed_285
Genes (6): LAMP1 LILRA4 LILRB4 PRAM1 PTPN2 SASH3

Column: 12967_2025_7667_MOESM2_ESM.xlsx-Table_S19-Unnamed_286
Genes (6): LCT LILRA5 LIME1 PRG2 PTPN22 SCGB1A1

Column: 12967_2025_7667_MOESM2_ESM.xlsx-Table_S19-Unnamed_287
Genes (6): LDLR LILRA6 LIMK1 PRKCZ PTPN6 SCRIB

Column: 12967_2025_7667_MOESM2_ESM.xlsx-Table_S19-Unnamed_288
Genes (6): LEPR LILRB1 LIPA PTAFR PTPRC SDC4

Column: 12967_2025_7667_MOESM2_ESM.xlsx-Table_S19-Unnamed_289
Genes (6): LIFR LILRB2 LPXN PTPN6 PTPRJ SELENOK

Column: 12967_2025_7667_MOESM2_ESM.xlsx-Table_S19-Unnamed_290
Genes (6): LILRB1 LILRB3 LRCH4 PTPRC PVRIG SFTPD

Column: 12967_2025_7667_MOESM2_ESM.xlsx-Table_S19-Unnamed_291
Genes (6): LILRB4 LRP2 LRRC14 PVR RAB11FIP2 SH2D2A

Column: 12967_2025_7667_MOESM2_ESM.xlsx-Table_S19-Unnamed_292
Genes (6): LILRB5 LRRC19 LRRC24 PYCARD RAB29 SH3RF1

Column: 12967_2025_7667_MOESM2_ESM.xlsx-Table_S19-Unnamed_293
Genes (6): LIME1 LRRC32 LSM14A RAB7B RABGEF1 SHB

Column: 12967_2025_7667_MOESM2_ESM.xlsx-Table_S19-Unnamed_294
Genes (6): LIMK1 LTF LY6G5B RABGEF1 RAC2 SHH

Column: 12967_2025_7667_MOESM2_ESM.xlsx-Table_S19-Unnamed_295
Genes (6): LIPA LY6G5C LY96 RAET1E RBCK1 SLAMF1

Column: 12967_2025_7667_MOESM2_ESM.xlsx-Table_S19-Unnamed_296
Genes (6): LPXN LY6G6C LYN RAET1G RC3H1 SLC11A1

Column: 12967_2025_7667_MOESM2_ESM.xlsx-Table_S19-Unnamed_297
Genes (6): LRCH4 LY6G6D LYPLAL1 RAET1L RC3H2 SLC39A10

Column: 12967_2025_7667_MOESM2_ESM.xlsx-Table_S19-Unnamed_298
Genes (6): LRRC14 LY75 MALT1 RARA RELA SLC4A2

Column: 12967_2025_7667_MOESM2_ESM.xlsx-Table_S19-Unnamed_299
Genes (6): LRRC19 LY9 MAP2K6 RASGRP1 RFTN1 SLC7A1

Column: 12967_2025_7667_MOESM2_ESM.xlsx-Table_S19-Unnamed_300
Genes (6): LSM14A MAP3K5 MAP3K7 RASGRP4 RIPK2 SOS1

Column: 12967_2025_7667_MOESM2_ESM.xlsx-Table_S19-Unnamed_301
Genes (6): LTF MAPK1 MBL2 RBP4 RNF31 SOS2

Column: 12967_2025_7667_MOESM2_ESM.xlsx-Table_S19-Unnamed_302
Genes (6): LY96 MAPK8 MCAM RC3H1 RPS3 SOX11

Column: 12967_2025_7667_MOESM2_ESM.xlsx-Table_S19-Unnamed_303
Genes (6): LYN MAPKAPK2 MFAP3 RC3H2 S100A14 SPN

Column: 12967_2025_7667_MOESM2_ESM.xlsx-Table_S19-Unnamed_304
Genes (6): LYPLAL1 MAPKAPK3 MFGE8 RIF1 SCIMP SPTA1

Column: 12967_2025_7667_MOESM2_ESM.xlsx-Table_S19-Unnamed_305
Genes (6): MALT1 MARK4 MICA RIGI SH2B2 ST6GAL1

Column: 12967_2025_7667_MOESM2_ESM.xlsx-Table_S19-Unnamed_306
Genes (6): MAP2K4 MASP1 MICB RIPK2 SH2D1A STAT5B

Column: 12967_2025_7667_MOESM2_ESM.xlsx-Table_S19-Unnamed_307
Genes (6): MAP2K6 MASP2 MILR1 RIPK3 SHB STAT6

Column: 12967_2025_7667_MOESM2_ESM.xlsx-Table_S19-Unnamed_308
Genes (6): MAP2K7 MATR3 MOG RPS19 SKAP1 SYK

Column: 12967_2025_7667_MOESM2_ESM.xlsx-Table_S19-Unnamed_309
Genes (6): MAP3K1 MAVS MPL RSAD2 SLA2 TACR1

Column: 12967_2025_7667_MOESM2_ESM.xlsx-Table_S19-Unnamed_310
Genes (6): MAP3K7 MBL2 MR1 S100A9 SLC39A10 TBK1

Column: 12967_2025_7667_MOESM2_ESM.xlsx-Table_S19-Unnamed_311
Genes (6): MAPK1 MEF2C MS4A1 SASH3 SLC39A6 TCIRG1

Column: 12967_2025_7667_MOESM2_ESM.xlsx-Table_S19-Unnamed_312
Genes (6): MAPK10 MEFV MS4A2 SCIMP SOS1 TFRC

Column: 12967_2025_7667_MOESM2_ESM.xlsx-Table_S19-Unnamed_313
Genes (6): MAPK8 MFHAS1 MUC16 SEMA7A SPG21 TGFB1

Column: 12967_2025_7667_MOESM2_ESM.xlsx-Table_S19-Unnamed_314
Genes (6): MAPK9 MICB MUC17 SERPINB4 SPPL3 TGFBR2

Column: 12967_2025_7667_MOESM2_ESM.xlsx-Table_S19-Unnamed_315
Genes (5): MAPKAPK2 NCAM1 SERPINB9 SQSTM1 TICAM1

Column: 12967_2025_7667_MOESM2_ESM.xlsx-Table_S19-Unnamed_316
Genes (5): MAPKAPK3 NEU3 SERPING1 SRC TIRAP

Column: 12967_2025_7667_MOESM2_ESM.xlsx-Table_S19-Unnamed_317
Genes (5): MARK4 NRCAM SH2D1A STAP1 TLR4

Column: 12967_2025_7667_MOESM2_ESM.xlsx-Table_S19-Unnamed_318
Genes (5): MAVS NT5E SH2D1B STK11 TLR9

Column: 12967_2025_7667_MOESM2_ESM.xlsx-Table_S19-Unnamed_319
Genes (5): MBL2 OSMR SHB STOML2 TMEM131L

Column: 12967_2025_7667_MOESM2_ESM.xlsx-Table_S19-Unnamed_320
Genes (5): MEF2C P2RX1 SHLD1 SYK TMIGD2

Column: 12967_2025_7667_MOESM2_ESM.xlsx-Table_S19-Unnamed_321
Genes (5): MEFV P2RX7 SHLD2 TAX1BP1 TNFAIP3

Column: 12967_2025_7667_MOESM2_ESM.xlsx-Table_S19-Unnamed_322
Genes (5): MFHAS1 P4HB SHLD3 TBK1 TNFRSF13B

Column: 12967_2025_7667_MOESM2_ESM.xlsx-Table_S19-Unnamed_323
Genes (5): MICB PCSK9 SIRT1 TEC TNFRSF13C

Column: 12967_2025_7667_MOESM2_ESM.xlsx-Table_S19-Unnamed_328
Genes (5): MNDA PKHD1 SLC22A13 TICAM1 TNFRSF9

Column: 12967_2025_7667_MOESM2_ESM.xlsx-Table_S19-Unnamed_329
Genes (5): MOG PLAU SLC7A5 TICAM2 TNFSF11

Column: 12967_2025_7667_MOESM2_ESM.xlsx-Table_S19-Unnamed_330
Genes (5): MS4A1 PLAUR SMAD7 TIRAP TNFSF13B

Column: 12967_2025_7667_MOESM2_ESM.xlsx-Table_S19-Unnamed_331
Genes (5): MYD88 PLET1 SNX4 TLR1 TNFSF14

Column: 12967_2025_7667_MOESM2_ESM.xlsx-Table_S19-Unnamed_332
Genes (5): MYO1G PLG SOCS5 TLR2 TNFSF18

Column: 12967_2025_7667_MOESM2_ESM.xlsx-Table_S19-Unnamed_333
Genes (5): NAGK PRLR SPHK2 TLR4 TNFSF4

Column: 12967_2025_7667_MOESM2_ESM.xlsx-Table_S19-Unnamed_334
Genes (5): NAGLU PRND SPI1 TLR5 TNFSF8

Column: 12967_2025_7667_MOESM2_ESM.xlsx-Table_S19-Unnamed_335
Genes (6): MNDA NAIP PRNP SPINK5 TLR6 TNFSF9

Column: 12967_2025_7667_MOESM2_ESM.xlsx-Table_S19-Unnamed_336
Genes (6): MOG NCKAP1L PTPRC SPN TMEM126A TP53

Column: 12967_2025_7667_MOESM2_ESM.xlsx-Table_S19-Unnamed_337
Genes (6): MS4A1 NCR3 RAET1E SPON2 TMIGD2 TRAF6

Column: 12967_2025_7667_MOESM2_ESM.xlsx-Table_S19-Unnamed_338
Genes (6): MYD88 NCR3LG1 RAET1G STAP1 TNFAIP3 TREM2

Column: 12967_2025_7667_MOESM2_ESM.xlsx-Table_S19-Unnamed_339
Genes (6): MYO1G NECTIN2 RAET1L STAT5B TNFRSF21 TSPAN32

Column: 12967_2025_7667_MOESM2_ESM.xlsx-Table_S19-Unnamed_340
Genes (6): NAGK NEK7 RS1 STAT6 TNIP2 TWSG1

Column: 12967_2025_7667_MOESM2_ESM.xlsx-Table_S19-Unnamed_341
Genes (6): NAGLU NFAM1 RTBDN STX4 TNIP3 TYK2

Column: 12967_2025_7667_MOESM2_ESM.xlsx-Table_S19-Unnamed_342
Genes (6): NAIP NCOR2 NFATC2 RTN4R STX7 TYROBP

Column: 12967_2025_7667_MOESM2_ESM.xlsx-Table_S19-Unnamed_343
Genes (6): NCKAP1L NFKB1 RTN4RL2 STXBP1 TRAF3 VAV3

Column: 12967_2025_7667_MOESM2_ESM.xlsx-Table_S19-Unnamed_344
Genes (6): NCR1 NFKBIA S1PR1 STXBP2 TRAF6 VCAM1

Column: 12967_2025_7667_MOESM2_ESM.xlsx-Table_S19-Unnamed_345
Genes (6): NCR3 NFKBID SCNN1A SUPT6H TRAT1 VSIG4

Column: 12967_2025_7667_MOESM2_ESM.xlsx-Table_S19-Unnamed_346
Genes (5): NECTIN2 NFKBIL1 SCNN1B SUSD4 VSIR

Column: 12967_2025_7667_MOESM2_ESM.xlsx-Table_S19-Unnamed_347
Genes (5): NEK7 NFKBIZ SCNN1G SVEP1 VTCN1

Column: 12967_2025_7667_MOESM2_ESM.xlsx-Table_S19-Unnamed_348
Genes (5): NFAM1 NINJ1 SCUBE1 SYK WNT3A

Column: 12967_2025_7667_MOESM2_ESM.xlsx-Table_S19-Unnamed_349
Genes (6): NFATC2 NLRC3 SDC1 TAP2 TREM2 WNT4

Column: 12967_2025_7667_MOESM2_ESM.xlsx-Table_S19-Unnamed_350
Genes (5): NFKB1 NLRC4 SELE TBX21 XCL1

Column: 12967_2025_7667_MOESM2_ESM.xlsx-Table_S19-Unnamed_351
Genes (5): NFKBIA NLRP1 SELL TFRC ZAP70

Column: 12967_2025_7667_MOESM2_ESM.xlsx-Table_S19-Unnamed_352
Genes (6): NFKBID NLRP10 SELP TGFB1 TRIL ZBTB7B

Column: 12967_2025_7667_MOESM2_ESM.xlsx-Table_S19-Unnamed_353
Genes (6): NFKBIL1 NLRP2B SEMA7A TGFB2 TRIM32 ZNF335

Column: 12967_2025_7667_MOESM2_ESM.xlsx-Table_S19-Unnamed_354
Genes (6): NFKBIZ NLRP3 SERPINA5 TGFB3 TXK ZP3

Column: 12967_2025_7667_MOESM2_ESM.xlsx-Table_S19-Unnamed_355
Genes (6): NINJ1 NLRP6 SLAMF1 TICAM1 TYROBP ZP4

Column: 12967_2025_7667_MOESM2_ESM.xlsx-Table_S19-Unnamed_356
Genes (5): NLRC3 NLRX1 SLAMF6 TLR3 UBASH3A

Column: 12967_2025_7667_MOESM2_ESM.xlsx-Table_S19-Unnamed_357
Genes (5): NLRC4 NMI SLAMF7 TLR4 UBE2N

Column: 12967_2025_7667_MOESM2_ESM.xlsx-Table_S19-Unnamed_358
Genes (5): NLRP1 NOD1 SLAMF9 TLR7 UBR2

Column: 12967_2025_7667_MOESM2_ESM.xlsx-Table_S19-Unnamed_359
Genes (5): NLRP2B NOD2 SLC22A11 TLR9 VAV1

Column: 12967_2025_7667_MOESM2_ESM.xlsx-Table_S19-Unnamed_360
Genes (5): NLRP3 NONO SLC2A4 TMBIM6 VAV2

Column: 12967_2025_7667_MOESM2_ESM.xlsx-Table_S19-Unnamed_361
Genes (5): NLRP6 NOP53 SLC38A1 TNF VAV3

Column: 12967_2025_7667_MOESM2_ESM.xlsx-Table_S19-Unnamed_362
Genes (5): NLRX1 NPLOC4 SLC4A3 TNFRSF14 VTCN1

Column: 12967_2025_7667_MOESM2_ESM.xlsx-Table_S19-Unnamed_363
Genes (5): NMI NR1D1 SLC7A5 TNFRSF1B WDFY1

Column: 12967_2025_7667_MOESM2_ESM.xlsx-Table_S19-Unnamed_364
Genes (5): NOD1 NR1H3 SPA17 TNFRSF4 WNK1

Column: 12967_2025_7667_MOESM2_ESM.xlsx-Table_S19-Unnamed_365
Genes (5): NOD2 NR1H4 SPN TNFSF13 YES1

Column: 12967_2025_7667_MOESM2_ESM.xlsx-Table_S19-Unnamed_366
Genes (5): NOP53 NR4A3 ST14 TNFSF4 ZAP70

Column: 12967_2025_7667_MOESM2_ESM.xlsx-Table_S19-Unnamed_367
Genes (5): NPLOC4 OAS1 STAB2 TP53BP1 ZC3H12A

Column: 12967_2025_7667_MOESM2_ESM.xlsx-Table_S19-Unnamed_368
Genes (5): NR1D1 OAS3 TAS2R16 TRAF2 ZNRF1
